Gene lists read by software from the paper's tables and supplementary files (Rummagene). Names were converted to human gene symbols, whatever the organism studied; row order is not kept.

Genes (9): IL7, THPO, A2M, TNC, IL5, PPY, IL10, CRP, IL18
Column: main.nxml--Marker
Caption: common markers assayed using the MSD and RBM platforms were compared. As listed in **Table 5**  Correlation of protein levels across assay platformsβ2MIL18FVIICRPFABPsVCAM1A2MTNCsICAMI309TNF-αTHPOPPYIL7IL10Eotaxin3IL5

Paper: PMC4802360
